Paper: PMC8844556
Source: Rummagene, which extracts columns of genes from supplementary tables. Genes are given as human symbols even where the study used another organism, and not in the table's order.

Column: ADVS-9-2103360-s007.xlsx-Table_S3B-Table_S3B_PDOs_and_PDCs-specific_mutations_related_to_Figure_S3A
Caption: average, 5.3% (43/798) of discordant mutations were exclusively present in PDOs and PDCs (Table **S3B**)  Supplemental Table 3  Click here for additional data file
Genes (122): LATS2, MGA, PBRM1, HLA-A, CDKN2C, ACVR1B, KMT2A, SOX17, MTOR, PTPRD, KMT2B, DACH1, ARHGAP35, NSD1, SCAF4, ARID1A, ERBB3, ARAF, KMT2C, RAD21, CTNNB1, SMC1A, APOB, COL5A1, SMAD2, PIK3CA, ALK, CIC, ATRX, FAT1, DAZAP1, PTPRC, ATXN3, MEN1, DMD, PDGFRA, CREBBP, SOX9, KANSL1, SPTA1, RNF43, ALB, TP53, AXIN1, ZMYM3, PLXNB2, KIF1A, NIPBL, ATR, PPP2R1A, TCF7L2, FGFR1, SIN3A, KDM5C, NSD2, ASXL2, ZFHX3, CHD4, ZBTB7B, H3-5, PGR, ABL1, UNCX, CUL1, BRCA2, RUNX1, SMC3, CNOT9, TENT5D, MACF1, DICER1, KIT, TET2, MYH9, CACNA1A, KMT2D, RPL5, RAC1, APC, RET, PPM1D, KDM6A, DDX3X, ATM, ERBB4, AR, NOTCH2, ZNF750, CHD3, PIK3CB, FBXW7, ASXL1, MAP3K1, ZFP36L2, NOTCH1, EGFR, LZTR1, CHD8, PTEN, CTNND1, SF1, ATF7IP, INPPL1, NF1, BCOR, POLQ, RB1, GNAQ, MSH3, SETBP1, AXIN2, NUP133, CDH1, EEF2, PIK3R2, SMARCA4, KEAP1, USP9X, NCOR1, POLRMT, H1-4, HUWE1

Column: ADVS-9-2103360-s007.xlsx-Table_S3C-Table_S3C_Tumor_tissue-specific_mutations_related_to_Figure_S3A
Caption: average, 5.3% (43/798) of discordant mutations were exclusively present in PDOs and PDCs (Table **S3B**)  Supplemental Table 3  Click here for additional data file
Genes (75): FLT3, POLRMT, SETBP1, ATXN3, NOTCH2, TP53, H1-2, CASP8, APOB, CREBBP, ATF7IP, ERBB2, DICER1, LEMD2, STK11, CHD8, PIK3R1, FOXA1, CEBPA, JAK3, ARID1A, PIK3CG, PLCG1, TXNIP, DIAPH2, DMD, MSH3, SMC1A, PTCH1, FOXQ1, MAP3K1, ATRX, BCL2, ZFHX3, KMT2B, SOX9, NF1, FAT1, NSD1, LATS2, FGFR1, ZFP36L2, GPS2, AXIN2, ALK, PMS2, NCOR1, ATR, PLCB4, EPAS1, TRAF3, APC, MYH9, DACH1, CDKN1A, ACVR1, PDS5B, PIK3CA, SPTAN1, MACF1, KMT2C, TAF1, MEN1, TET2, KIF1A, PIM1, DDX3X, AR, RNF43, ZMYM3, ABL1, TGIF1, FLNA, NIPBL, RUNX1

Column: ADVS-9-2103360-s005.xlsx-Table_S6A-Table_S6A_Multivariate_analysis_of_variance_MANOVA_of_the_selected_genes_related_to_Figure_4A
Caption: drugs including Cetuximab, AZD2014, and Olaparib were affected by the different culture methods (Table **S6B**)  Supplemental Table 6  Click here for additional data file
Genes (20): HLA-A, FBXW7, USP6, AR, TP53, SMC1A, SIX2, APC, KRAS, BCR, EZR, BCLAF1, KMT2C, CEP89, NOTCH2, NUTM2B, PABPC1, NCOR1, RGPD3, RAD51B

Column: ADVS-9-2103360-s002.xlsx-Table_S2A-Unnamed_1
Caption: mutations in putative oncogenes. The mutational profiles of the samples are summarized in Table **S2A,B**  Supplemental Table 2  Click here for additional data file
Genes (15): ERBB3, MSH3, CTNNB1, PIK3CA, ARID2, KRAS, FBXW7, ARID1A, SMAD2, TP53, AXIN2, APC, POLE, SMAD4, TCF7L2

Column: ADVS-9-2103360-s002.xlsx-Table_S2B-Unnamed_1
Caption: mutations in putative oncogenes. The mutational profiles of the samples are summarized in Table **S2A,B**  Supplemental Table 2  Click here for additional data file
Genes (187): SOX17, DIAPH2, RPL22, KMT2D, SF1, CDH1, MSH6, ZMYM2, PGR, SF3B1, KMT2B, RUNX1, KIT, RNF43, RPS6KA3, CREBBP, AXIN1, ARAF, CARD11, ABL1, IL7R, ZFP36L2, KDM5C, EEF1A1, HLA-B, MED12, NOTCH1, STAG2, USP9X, PTEN, SMARCA1, KDM6A, H1-4, APOB, ERBB3, WT1, CEBPA, GNAS, AR, KEAP1, MACF1, ACVR1B, RXRA, SOX9, SCAF4, AKT1, ZBTB20, PLCG1, BRCA2, NCOR1, MSH3, EZH2, KIF1A, RNF111, DMD, ATF7IP, NPM1, MECOM, RAD21, CHD8, PDGFRA, PTCH1, DNMT3A, ATRX, TET2, CTNND1, PDS5B, NUP133, ZFHX3, SMAD2, PLXNB2, TENT5D, RB1, TGFBR2, ALK, KMT2A, PTPRC, CHD3, POLQ, FGFR3, PAX5, POLE, CUL1, SPTA1, FBXW7, APC, DAZAP1, CHD4, DICER1, TCF7L2, ESR1, PIK3CA, MAP3K1, ZMYM3, ERBB2, DACH1, EPHA2, PIK3R2, ATM, BAP1, TAF1, KANSL1, PPP2R1A, LATS2, KMT2C, IDH2, SPTAN1, GNAQ, SETBP1, AXIN2, SMC3, CIC, COL5A1, TXNIP, SMC1A, ARID1A, NSD1, RPL5, SMARCA4, EEF2, PPM1D, RET, MYH9, SIN3A, ACVR2A, HUWE1, BCOR, FLT3, ERBB4, HLA-A, RAF1, ASXL1, EP300, PBRM1, GPS2, CNOT9, TSC2, UNCX, PTPN11, SOS1, MTOR, JAK3, IRF2, ARID2, H3-5, POLRMT, ALB, CTNNB1, DDX3X, ASXL2, NSD2, BRCA1, BRD7, NF1, KRAS, ARID5B, ATR, CASP8, PCBP1, CACNA1A, LZTR1, SETD2, LATS1, NOTCH2, PIK3CG, MAP3K4, ZBTB7B, RBM10, ELF3, ATXN3, RAC1, FAT1, FLNA, EGFR, PIK3CB, CD79B, MLH1, FGFR1, TP53, TCF12, MGA, ZNF750, CDKN2C, NIPBL, SMAD4, PTPRD, ARHGAP35

Column: ADVS-9-2103360-s003.xlsx-Table_S4A-Table_S4A_The_number_of_mutations_in_tumor_initiation_related_to_Figure_S6A
Caption: patients as expected (median = 0.89 frequency of concordance ranging 0.77 to 0.94 (Figure **S3A**)  Supplemental Table 4  Click here for additional data file
Genes (65): PLIN4, MUC4, TAS2R43, MUC19, HNRNPCL1, KCNJ12, POTEB, OTOP1, TPSAB1, PRIM2, HTT, RBMXL1, OR11H12, PRSS3, CTAGE15, NOTCH2, OR2T3, FBXW7, MUC5B, TTN, ZNF717, FOXD4, PRAMEF1, CNN2, TP53, DNAH5, TAS2R3, MUC3A, SAPCD2, FRG1, SHC2, GOLGA8K, COL24A1, TAS2R31, OR8U1, KRAS, MUC16, POTEG, TAF4, FAM186A, IGFN1, VPS13C, OBSCN, MUC12, EPPK1, CKAP4, NBPF15, OR2T29, NBPF1, BCLAF1, USP6, ANKRD36C, HRNR, CISD2, NEB, MCC, ANKRD36, ATXN1, KMT2C, CDX1, KLRC3, BSN, FRG2B, GABRG2, APC

Column: ADVS-9-2103360-s003.xlsx-Table_S4B-Table_S4B_The_number_of_mutations_in_tumor_evolution_related_to_Figure_S6B
Caption: patients as expected (median = 0.89 frequency of concordance ranging 0.77 to 0.94 (Figure **S3A**)  Supplemental Table 4  Click here for additional data file
Genes (380): PRR23D1, AGAP4, B3GNT3, RELN, MUC4, CPEB2, KRT6C, SVIL, SRGAP2, GDF11, CNTNAP3, NES, NHERF2, FRG2B, NUP188, KRABD3, POTEF, ANKRD6, RGPD2, ZNF257, GOLGA8K, FAM86B1, LTBP3, PRAMEF2, SIX2, TUBA3D, RIMBP3, KRTAP9-2, MUC5B, GOLGA8T, PRDM9, DHRS11, NBPF11, MAST4, ESX1, FLOT2, FAAP20, ACOT1, SIGLEC11, POTEH, TAS2R46, PRAMEF5, RUMY4, CDC27, PRB1, VCX, PRAMEF13, LILRB3, LRP4, RBMXL1, PRAG1, SOX9, IGFN1, RAD51B, KMT2C, ATXN3, GOLGA8O, FAM153A, E2F4, OR2T33, DMBT1, NBPF12, OR2T34, POTEI, HLA-A, LRRC37A3, NBPF9, COL6A5, DYNAP, C2orf72, GMPPB, SKA3, POTEM, SLC25A5, JAGN1, FOXD4L6, ZDHHC11, HS6ST1, POTEG, KRTAP10-6, ZNF492, CNN2, SLC24A1, ZNF814, CNTN5, OR2L3, TAS2R43, OR2T5, XCL2, ZSCAN5B, OR10H1, PPIAL4G, KRTAP2-2, ANKRD30B, ADGRE2, PRR21, HLA-B, SMIM23, GOLGA6B, POTEC, TTN, TRIM49, MIA2, PABPC1, KRTAP4-7, ANKRD34A, C2CD2, NOTCH3, GOLGA8H, SPTA1, CFTR, ZNF208, AR, RYK, ANKRD36, CTAGE8, ZNF626, USP6, MUC20, KIR3DL2, GXYLT1, CACNA1B, MTCH2, CEP89, TECPR2, PABPC3, OR2T35, GPR42, CSMD1, TPSB2, OR11H1, OR11H12, SYNE1, BCR, PRB3, MUC16, NPIPB15, SLC35G6, NBPF15, CCNQ, TBC1D26, TSHZ1, AGAP3, DMTF1, TAF4, MFSD2A, ANKRD18B, WNT10B, RHD, HRNR, ADAMTS7, VCX3A, PPIAL4A, MUC17, DLGAP4, DCAF15, MAP2K3, PHGR1, RIMBP3B, ZNF98, MAGEC1, DMRTB1, FAM20A, MXRA5, LOC102724971, MUC12, PARP4, ACSM2A, MUC3A, RTBDN, ERICH6, PCDHB10, KRTAP4-16, NPIPA5, VWA5B2, AHNAK2, TPTE, PCDH17, FAM185A, KRTAP5-7, ANKRD36C, ZNF717, TTK, SASH1, TBC1D3B, GOLGA6L10, CNTLN, RCOR2, LRFN2, NPIPB5, FAM186A, TBC1D3, KRTAP5-4, NPIPB6, ERVW-1, PCDHB4, MUC19, CYP2D6, MADCAM1, NBPF6, CCDC74A, PRAMEF19, SHANK3, CACNA2D4, OR2T27, RNASEH1, CTAGE4, TDG, PRAMEF11, SPATA31A7, AQP7, PRB4, EIF4G1, SORD, GOLGA6L1, ESRRA, ZNG1A, MMP17, NCF1, NBPF10, WDR89, FOXO6, MSANTD3, KIR3DL1, NEXN, FOXK2, KLRC3, SLC9B1, OXCT2, OR13C5, NBPF20, ZNF575, CUX2, NHSL3, RGPD8, KRTAP9-7, FLG, SLC40A1, MAP3K9, ITGB3BP, DCAF12L1, PRAMEF4, GOLGA8R, PKD1, FADS6, CNTNAP3B, OR6B2, POTED, TAS2R19, SLC7A8, CNTFR, FAR2, HERC2, SOX8, POTEE, GBP7, KCNJ4, ZNF646, ZNF623, ANKRD30A, TBC1D3G, VEGFC, CYS1, HNRNPCL1, OR2T8, NAALADL1, TNFRSF10C, FOXD4, NBPF14, NCOR1, SHC2, OR2T29, PLIN4, CFHR1, FRG1, MYH14, NOTCH2, ANKK1, RFPL4A, CTBP2, ANAPC1, RHPN2, LENG1, KRTAP5-1, CDK11B, NUTM2F, LOC102724197, CEP290, CENPV, GOLGA6L6, NACAD, POTEB2, OR51A2, MAP3K10, OR2T3, ANKRD20A1, RBMX, GOLGA6L4, RAPGEF2, FOXD4L5, CAST, NBPF1, TUBB8, LIAT1, OR2T2, PEMT, GAB2, STAG3, KANSL3, SPATA31A3, ZFHX4, ADISSP, EZR, OR8U1, TPSAB1, DGKZ, ZNF285, ZNF83, ZNF676, OTOP1, KCNJ12, CEP170, GOLGA8S, CNPY3, FCGBP, FHIP1B, KLRC2, GOLGA6L2, PRSS3, POTEJ, MBD3L4, SH3RF1, TEKT4, IGFBP2, SMC1A, HTT, LGALS9B, KRTAP4-11, WASHC2A, PRAMEF1, RBMS1, FOXD4L1, MAP1B, GOLGA8B, TNFAIP6, TAS2R30, FOXD4L3, ZNF880, PRSS1, PDZD4, NUTM2B, TPSD1, ZNF678, GYPA, PCMTD1, TRPV3, NBPF3, SRRD, KRTAP4-8, TAS2R31, FOXD1, CNOT2, GOLGA8M, WIPF3, BCLAF1, RIN2, MUC2, TCTN3, LCE1D, RGPD3, CISD2, NPIPA3, SLC45A1, LILRA6, PRMT8, UBXN11, USP17L18, EOLA2, HYDIN, TBC1D1
